Paper: PMC7656759
Source: Rummagene, which extracts columns of genes from supplementary tables. Genes are given as human symbols even where the study used another organism, and not in the table's order.

Column: 12864_2020_Article_7170.nxml--Unnamed_12
Caption: from GWAS using GCTA (Fig. 1). The GWAS via PLINK detected a total of **2**  Genome-wide and chromosome-wide significant SNP and potential candidate genes associated with six morphometric traits from four indigenous breeds in BeninVEPH1–CCDC117SSH2PIK3R6LYPD8PIK3R1PTAFREYA3PBRM1ABL2CNTNAP5GYPCSLC16A4MEGF11ADAMTS12
Genes (13): SLC16A4, SSH2, ABL2, MEGF11, LYPD8, CNTNAP5, VEPH1, CCDC117, ADAMTS12, GYPC, PIK3R1, PIK3R6, PBRM1
